Paper: PMC6909806
Gene lists read by software from the paper's tables and supplementary files (Rummagene). Names were converted to human gene symbols, whatever the organism studied; row order is not kept.

Column: ijmsv16p1652.nxml--Target_down-regulated_mRNA; ijmsv16p1652.nxml--GEO_Accession_Number
Caption: changes were significant in at least one dataset. The results are shown in Table **2**  Gene Expression Omnibus verification of dysregulated genes in scleral fibroblastsSpecimenTissueGenesUpregulated genesFOXP3RNF43VPS53VIL1CDT1PRLRPDE4BKCNJ5MAP3K9Downregulated genesZNF546CSRNP3SEMA6ASOX6GATAD2BPLXDC1
Genes (15): CDT1, CSRNP3, FOXP3, GATAD2B, KCNJ5, MAP3K9, PDE4B, PLXDC1, PRLR, RNF43, SEMA6A, SOX6, VIL1, VPS53, ZNF546
